Paper: PMC8371383
Gene lists read by software from the paper's tables and supplementary files (Rummagene). Names were converted to human gene symbols, whatever the organism studied; row order is not kept.

Column: Table_1.XLSX-Supplementary_table_5-Supplementary_table_5_The_gene_set_of_MAPK_signal_pathway_in_Gene_Set_Enrichement_Analysis
Caption: binding” in Molecular Function (MF) category. The results are presented in Figure 2A1 and **Supplementary Table 1**  Click here for additional data file
Genes (261): CACNA1G, TGFB1, PAK2, MAP2K4, PRKCG, CACNB3, MYC, MAP2K1, PLA2G4A, MAP3K3, GADD45A, MOS, RAC3, PPP3CA, NFATC4, MAPK8IP1, TAOK1, STMN1, MAPKAPK2, RASGRP1, PDGFRB, TGFBR1, CACNG2, MAP3K13, MAPK8IP3, HSPA6, TAOK2, MAP3K4, CDC25B, TRAF2, FGF6, RASA2, FAS, MAPKAPK5, MAP4K1, FASLG, PLA2G2E, CRK, RASGRF1, TGFBR2, STK4, FGFR3, FGFR1, RPS6KA6, MAP2K6, MEF2C, DAXX, FGF8, MAPK13, ATF2, PPP3R2, PDGFA, CHP2, BDNF, MAP3K6, PLA2G1B, PDGFB, MAPK1, GNG12, PLA2G12A, DUSP10, RPS6KA2, IKBKB, PAK1, MAPK14, ECSIT, PPP3CC, HSPA1A, GRB2, PLA2G10, RASGRP3, DUSP4, ELK1, NTF3, DUSP14, MAP3K12, MECOM, FGFR2, FGF3, PLA2G2D, MAP3K7, MAPK8IP2, PRKACG, PRKX, MAP3K1, FGF18, HRAS, MAPK3, PLA2G2A, FGF4, PDGFRA, SOS2, NTRK1, PLA2G12B, MAP4K2, NLK, CASP3, CACNB1, PRKACA, DUSP16, CACNA2D2, RPS6KA4, MKNK1, FLNA, SOS1, CDC42, DUSP9, CACNG5, RAP1B, MAPK7, MAPT, FGF1, CACNG3, FLNC, MAP3K8, HSPA1L, MAP2K5, ELK4, TGFB2, MAP3K14, RRAS, EGFR, TGFB3, CACNA2D3, FGF20, RPS6KA5, FLNB, CACNA1E, PLA2G6, FGF22, ARRB2, DUSP7, DUSP8, HSPA8, FGF10, MAPK8, FGF21, PRKCB, FOS, CACNG1, BRAF, MAPK12, RASGRP2, MAP3K11, MAPK9, MAX, RELB, FGF19, CACNA1B, FGFR4, CACNA2D4, MAP2K3, IL1B, NFKB1, NTF4, CRKL, FGF16, NFATC2, CACNA1F, FGF2, PPP3R1, DUSP3, HSPB1, CACNA1D, RPS6KA3, PLA2G3, RASGRF2, RAF1, PLA2G2F, PPP3CB, PRKACB, HSPA2, CACNA1A, SRF, FGF14, JMJD7-PLA2G4B, DUSP5, TNF, RAP1A, IL1A, PPM1A, CACNB2, IKBKG, TP53, FGF5, FGF9, RRAS2, FGF11, PPM1B, MAPK10, TRAF6, FGF7, CACNA1I, MAPKAPK3, CACNA1S, AKT1, CD14, IL1R2, FGF17, PLA2G4E, AKT2, FGF13, RAC2, DUSP1, PTPN5, CACNB4, PPP5C, NGF, CACNA1C, CACNG7, HSPA1B, PLA2G2C, RPS6KA1, PTPN7, NTRK2, FGF12, PTPRR, MAP4K3, CACNG8, PLA2G5, ATF4, MKNK2, ARRB1, RAC1, JUN, CACNG4, GNA12, EGF, AKT3, CACNA2D1, DDIT3, STK3, PRKCA, RAPGEF2, RASGRP4, NRAS, MAPK11, TNFRSF1A, NF1, MAP2K2, FGF23, MAP4K4, MAP3K2, CHUK, DUSP6, IL1R1, CACNG6, NFKB2, RASA1, MAP3K5, TAOK3, JUND, NR4A1, DUSP2, KRAS, MRAS, CACNA1H, MAP2K7, GADD45B, GADD45G, RELA
